Paper: PMC12582374
Gene lists read by software from the paper's tables and supplementary files (Rummagene). Names were converted to human gene symbols, whatever the organism studied; row order is not kept.

Column: v1.xml-Table_3-Gene
Genes (8): ESR1, EPAS1, ERRFI1, FOXO1, NRIP1, CCBE1, INPP4B, PGR
